Paper: PMC12074024
Source: Rummagene, which extracts columns of genes from supplementary tables. Genes are given as human symbols even where the study used another organism, and not in the table's order.

Column: ACEL-24-e14471-s001.xlsx-AD_DeepQA_SASP-Overlapped_genes_related_to_figure_5e
Genes (31): AGO3, ALB, ARID5A, BPIFB4, CCNB2, CDC26, CDKN1A, CDKN2C, CRP, GDF15, HMGA2, HP1BP3, ICAM1, IFIT3, IGFBP2, IGFBP7, IL1R1, MAPKAPK3, NR2C2, PAPPA, PIM1, PTGS1, PTGS2, PTHLH, SELL, SLC7A11, STAT3, TFDP1, TLR5, TRIM21, XDH

Column: ACEL-24-e14471-s001.xlsx-AMD_DeepQA_SASP-Overlapped_genes_related_to_figure_5f
Genes (26): ALB, ARID5A, BPIFB4, CDC26, CDKN2C, CRP, GDF15, ICAM1, IFIT3, IGFBP2, IGFBP7, OXTR, PIM1, PTGS1, PTGS2, PTHLH, SELL, SLC7A11, SPP1, STAT3, TCF7L2, TFDP1, TLR5, TRIM21, WWOX, XDH

Column: ACEL-24-e14471-s001.xlsx-Schi__DeepQA_SASP-Overlapped_genes_related_to_figure_S2a
Genes (26): ABCC2, ADAM17, ANAPC16, CAV1, CD46, CD55, CD83, CDC26, CDK6, CHUK, CSDE1, GSDMD, IFIT3, IL1B, LMNB1, MAPK14, NFKB2, OXTR, PTGS1, PTGS2, RBBP4, RUNX3, SIRT1, SOX4, SPP1, TYMS

Column: ACEL-24-e14471-s001.xlsx-Dysp__DeepQA_SASP-Overlapped_genes_related_to_figure_S2c
Genes (25): ANAPC4, CCNE1, CD55, CDC26, CDK6, CDKN2C, CXCL5, EZH2, GRSF1, IGFBP2, IGFBP7, LBR, LMNB1, MAP4K4, MAPK14, MTHFR, NFKB2, OXTR, PAPPA, POT1, RARRES2, RBBP4, SPP1, TPMT, WWOX

Column: ACEL-24-e14471-s001.xlsx-DCM_DeepQA_SASP-Overlapped_genes_related_to_figure_S2e
Genes (23): AGO1, ANAPC4, ARG2, BPIFB4, CDC26, CSF1, EZH2, GRSF1, GSDMD, HP, IFIT3, IL1R1, MAPKAPK3, MDM4, MTHFR, PIM1, PTEN, RBBP4, RPS6KA1, SLC7A11, TPMT, TYMS, XDH

Column: ACEL-24-e14471-s001.xlsx-Healthy_DeepQA_SASP-Overlapped_genes_related_to_figure_S2g
Genes (24): ABCC2, BPIFB4, CD55, CDC26, CDK6, CDKN1A, EZH2, GRSF1, IFIT3, IGFBP2, IGFBP7, IL1R1, LMNB1, MTHFR, OXTR, PAPPA, PIM1, PTGS1, PTGS2, RBBP4, RUNX3, SLC7A11, SPP1, TLR5

Column: ACEL-24-e14471-s001.xlsx-AD_DeepQA_DEG-Overlapped_genes_related_to_figure_6a
Genes (55): ADAMTSL3, AKR1C2, ALOX15B, ASPN, BCL2L11, CA2, CDC42BPG, CDKN2C, CLIC6, COL1A2, COL8A2, CPED1, DEPDC1, DSE, DUSP1, ECM2, EPHA2, FAM107B, FHDC1, GDF15, GNLY, HSPA1A, HSPA1B, HSPA6, IQGAP2, ITPRIP, KCNJ15, KLF4, LAMB1, MARCO, MSLN, NCALD, OPN3, PCSK1, PEAR1, PLK4, PRRG4, PRSS12, PTAFR, RAI14, SELL, SERPINE1, SIDT1, SLC1A5, SLC44A1, SPON2, SPSB1, TCP11L2, THBS1, TINAGL1, TLR5, TRIM5, VNN2, ZBED6, ZWINT
